Source: Rummagene, which extracts columns of genes from supplementary tables. Genes are given as human symbols even where the study used another organism, and not in the table's order.

Genes (180): ABCB1 ACCS ADH7 AKAP10 AKAP9 AKR1C3 AKR7A3 AMACR ANKLE1 ANXA11 AOAH APC APOC4 ARHGEF11 ARL11 ASCC3 ATM AURKA AXIN2 B3GNT3 BAG6 BARD1 BCL2A1 BMP4 BRCA1 BRCA2 BRIP1 BUB1B C6orf15 CA6 CAMKK1 CAPN13 CASP5 CASP8 CCHCR1 CCL22 CDH12 CDKN1B CDKN2A CHD1L CHDH CHIT1 COL12A1 CPA4 CYP19A1 CYP1A1 CYP1B1 CYP2W1 DCC DHX16 DHX36 DKK3 DNAH9 EGF ELAC2 EME1 EPCAM EPX ERAP1 ERBB2 ERCC2 ERCC6 ETNPPL EXO1 FBLIM1 FGFR4 FREM2 FSHR GEMIN4 GPAM GPANK1 GPX1 GRIK1 GSTO1 GSTO2 GSTP1 GUCY2D HELQ HIF1AN HUS1B ICAM5 IFIH1 IGF2R IGFBP3 IGFBP5 IL10RA IL23R ITGA11 ITGA7 ITGAE KDM4C KRT5 LGALS3 LOX LRP2 MAD1L1 MCM3AP MELTF MEP1B MGMT MIIP MLH3 MMP10 MMP9 MS4A6A MSH2 MSH3 MSH6 MTHFD1 MYBPC1 MYO18B MYO7A NBN NCOA3 NOD2 NOS2 NQO1 NUDT6 OAS1 OGG1 PAK5 PFAS PGR PIK3R1 PLCE1 PLD2 PML PMS2 POLH POLR1G POP1 POU5F1B PPIG PRF1 PRRC2A PTCH1 PTPN13 PTPRJ PYCR3 RAD23B RASSF1 RB1CC1 REV3L RMI1 RNASEL RRP1B SART1 SERPINI2 SETDB2 SFTPD SHBG SHROOM3 SIPA1 SUN2 TAP1 TBX10 TG TLR10 TMPRSS11A TNFRSF10A TNXB TOP1MT TOPBP1 TP53 TP53BP1 TRERF1 VCAN WNK1 WRAP53 WWOX XPC XRCC1 XRCC2 XRCC3 ZC3H3 ZNF233 ZNF24 ZNF350 ZNF600 ZNF624
Column: 40246_2015_34_MOESM1_ESM.xlsx-FamilyA-Unnamed_16

Genes (197): ACCS AFP AKAP9 AKR1C3 AKR7A3 AMACR ANKLE1 ANXA11 AOAH AP4M1 APC APOC4 ARHGEF11 ARL11 ASCC3 ATM AURKA AXIN2 B3GNT3 BABAM1 BAG6 BARD1 BCL2 BCL2A1 BICRA BMP4 BRCA1 BRCA2 BRIP1 BTG4 BUB1B C6orf15 CAMKK1 CAPN13 CASP3 CASP5 CCL22 CDC6 CDH12 CDKN1A CDKN1B CER1 CHD1L CHDH COL12A1 CPA4 CXCL8 CYP19A1 CYP1A1 CYP1B1 CYP3A4 DCP1B DDX20 DESI1 DHX36 DKK3 DNAH9 DNMT3A DNMT3B DROSHA EGFR EHMT2 ELAC2 EPCAM ERAP1 ERBB2 ERCC1 ERCC4 ERCC6 EXO1 FAS FBLIM1 FGFR4 FREM2 FSHR GDF15 GEMIN4 GHRHR GPAM GPX1 GSTM1 GSTO1 GSTO2 HELQ HIF1AN HRAS HSD17B3 HSPA1B HUS1B ICAM5 IFIH1 IGF2R IGFBP3 IGFBP5 IL12A IL1B IL23R ITGA11 ITGA7 ITGAE KLF6 KLK3 KRT5 LAMA5 LGALS3 LRP2 MAD1L1 MCM3AP MDM2 MEP1B MGMT MIIP MLH1 MMP9 MS4A6A MSH2 MSH3 MSMB MTHFD1 MUC1 MYO18B NBN NFYC NOS2 NQO1 NUDT1 OAS1 OGG1 OVGP1 PDCD5 PFAS PIEZO2 PIK3R1 PLCE1 PLD2 PML PMS2 POLG POLH POLR2E POP1 POU2AF3 POU5F1B PPIG PPP1R3E PRIMPOL PRKAG2 PRRC2A PTCH1 PTPN13 PTPRJ PYCR3 RAD23B RAD51B RAG1 RB1CC1 RET RHPN2 RMI1 RNASEL RRP1B SDHB SERPINI2 SETDB2 SFTPD SHBG SHROOM3 SLC8A1 SMAD7 SUN2 TAP1 TBX10 TEP1 TERT TG TGFBR2 TLR10 TMEM167A TMPRSS11A TNFRSF10A TNFSF8 TNXB TOP1MT TP53 TP53BP1 TP63 VCAN VEGFA WNK1 WWOX XRCC1 YAP1 ZC3H3 ZNF24 ZNF365 ZNF577 ZNF600
Column: 40246_2015_34_MOESM1_ESM.xlsx-FamilyB-RefSeq_Gene

Paper: PMC4499216
